Source: Rummagene, which extracts columns of genes from supplementary tables. Genes are given as human symbols even where the study used another organism, and not in the table's order.

Genes (75): PCDHB16, RBMXL1, TDG, GOLGA6L9, RGPD4, PCDHB8, OBSCN, HRNR, ZNG1F, ZDHHC11, MAP2K3, SVIL, TTN, NBPF1, HS6ST1, SLFN13, ANAPC1, PARP4, FANCD2, KMT2C, LIMS1, GXYLT1, PABPC1, PDE4DIP, UNC93B1, KCNJ12, RPL9, ACTR3B, ANKRD36, MUC16, RBMX, IGFN1, ZNF717, FLG, DDX11, AHNAK2, SLC2A3, DUSP22, RAB6C, KRT81, PABPC3, AP3S1, DNAH14, BCLAF1, BMP8B, IL32, CEP57, FAM131C, NBPF9, PCDHB3, RETSAT, CLEC18A, PLIN4, NBPF12, NBPF3, BRD9, CROCC, POTEF, CFH, GPRIN2, FCGBP, CNTNAP3B, NBPF14, WASHC1, CNTNAP3, NBPF8, SKA3, PSPC1, ADAMTS7, TYW1, DNAH11, DNAH5, TCEAL3, SUSD2, RNF212
Column: 41598_2018_23342_MOESM2_ESM.xlsx-SupTableS6-Unnamed_1
Caption: 124 transcripts in 76 genes were classified as imprinted transcripts (also see Supplementary Table **S6**)  Supplementary Table S6

Paper: PMC5862974
